Paper: PMC12439503
Source: Rummagene, which extracts columns of genes from supplementary tables. Genes are given as human symbols even where the study used another organism, and not in the table's order.

Column: iovs-66-12-28.nxml-Table_1-ID
Genes (30): PARK7 CRYBB3 ALDH1A1 G6PD GJA3 BFSP1 CRYGC BHMT2 LCTL CRYBA1 SLC2A1 EPB41L2 AQP5 GJA8 CRYGD CRYBB2 CRYGS BFSP2 CRYBB1 SERPINB6 CRYGB CTNNB1 CFL2 PRX PLEC CRYBA4 NRCAM LSAMP FABP5 PRDX6

Column: iovs-66-12-28.nxml-Table_2-ID
Genes (30): NME2 CRYBA2 ALDH1A1 CBR1 ME1 CRYBA4 WDR1 COTL1 ALDOA ALDOC GSS G6PD TUBA1C AKR1B1 PGK1 CRYGD PKM FBXO17 GAPDH FABP5 PFKL CRYGA ADH5 SORD CRYBA1 GDI1 TKT GDI2 GALM AKR1B10

Column: iovs-66-12-28_s002.xlsx-combined_protein-Unnamed_4
Genes (491): EIF4A1 SHTN1 NACA CTNNB1 KPNA3 CAPS PLEKHH1 CORO2B S100A9 ARL3 VPS35 PKLR CDH2 FBXO17 AHSA1 MGLL RRAGC TCP1 ANXA5 CDC42EP4 PPIA PRDX4 MTPN CYFIP2 BLVRA PSMD1 PGK1 UBE2K GLTP CCT6A SLC16A1 GPRC5B ASPSCR1 COPS3 CRYBA2 BHMT2 TDRD7 UCHL1 PLAC9 TKFC DSTN PAICS PITHD1 ARF5 LCTL PPP2R1A ACTG1 PPP2R2A PFKM YWHAB SLC7A10 PSMB4 ESD COPS4 CAPG STAT1 COMT IPO5 CAND1 PTPRA HSPA8 GET3 CRYGA PSMC3 SERPINB6 PRPS1L1 PFKL QDPR AKR1B1 SLC2A1 PYGB TUBA4A CST3 HNRNPA3 PSMC4 MSN BFSP2 PCMT1 FLNA CCT4 QPRT RALA CYB5R2 ACTN1 RAB5B NAGK PDCD6IP RAB7A HTRA1 DDT GNAI2 SPTBN2 CYRIB KIF1A CAPZB CUL3 FLG2 GAPDH PSMB5 PYGL PSMB3 PLIN3 ACTBL2 SCRN1 PABPC1 PTPA CADM1 ANK2 WARS1 ICE2 PPCS EIF5A CRYAA MOB1A CSE1L NQO1 GNPDA2 RTCA PDCD5 G6PD TUBB2B HSP90AA1 FEZF1 CADM2 KPNB1 XPOT RAP1B RIDA GNB1 HSPA12A FARSA TPM3 VAT1 KRT1 SERPINB1 ATP6V1B2 PRDX2 TMEM14B OLIG2 XPNPEP1 LGSN ALDH1A1 FN3KRP ADPRS AQP5 VPS26A VIM OXSR1 TSN CERK OLA1 WWP2 SPTAN1 ARHGDIA RPL5 IPO7 CAPN2 EIF2S1 GSTP1 YWHAG NDRG1 PPP1R7 SLC12A2 ABLIM1 GIPC1 ATP1A1 AP1G1 ATP6V1A EIF2B1 CXADR ENO1 IDH1 ELOB TBCB RAB10 YKT6 ANK3 FABP5 PREP GDI1 GPX1 MTHFS HIF3A EML2 TSNAX DCTN1 GALM RAB6A ALDOC LSAMP RPS14 UBE2N PRNP FAH SLC24A2 RRAGA SORD NCAM1 GDI2 GPHN NFASC KRT2 RACK1 CSTB LIM2 TUBB PRPSAP1 OSBPL1A PRELID1 GGCT TCF20 NUDCD2 GSS ARVCF YWHAE SNX18 CFL1 GPX4 ISYNA1 ISOC1 HBS1L NPEPPS APEH RUVBL1 RUVBL2 GSTM2 GALNT17 ENO2 PHPT1 TALDO1 FLOT1 ARPC1A CRYGC H4C6 ACTC1 RAB1A CRYBA1 COPS6 KRT24 HSPH1 ACTA1 CRYBB1 TUBA3D STAMBPL1 AKR1A1 PSMA4 PSMD3 CBR1 ARL2 CRYBB3 ALDH7A1 GJA3 GMFB PPID PSMA6 ACTR3 KPNA6 GPI MIP CTNNA2 GLO1 HNRNPH3 SEC14L2 GJA8 PSMC5 UPP1 CHORDC1 EPB41L1 EIF3M CUL2 PDZD4 RAB11B KRAS TIPRL PGAM1 UBA1 GBE1 CD47 ACTN4 EIF3L PDIA6 TPI1 CAPZA2 EIF3F GPD1 UCHL3 RPS4X LMCD1 MAPK1 SOD1 HSPB1 CLIC1 EPHA10 CAVIN1 CRYGN SPTB CADM3 PPP1CB TBCD PEPD RAN NUDT4 SBSN ALB CDKL3 NUTF2 NAPA ALDOA CLU CRYGB YWHAZ USP14 S100A4 PCNA PRX ADH5 CFL2 NIT2 VCP CCT7 EEF1A1 RO60 ARF4 PTGDS BLMH PTBP1 CRYL1 DYNC1H1 LDHA NME2 HSPA4 GATD1 CLTC PSMD2 PPL TP53I3 TNPO2 CLIC5 FDPS PLEC RAB5A RAB14 AHCY NXN FSCN1 BROX NAALAD2 PRDX1 RPS3 SELENOW GYG1 EEF2 CCT3 VARS1 KRT9 CRYGD PSMD7 FBXL8 NRCAM FLNC RDX LMNB2 BPGM COTL1 USP5 SMCO3 SERPINB9 HSP90B1 CPS1 BLVRB CARHSP1 SQOR PSMA3 RHOA AKR1B10 CCT5 PFKP PCBD1 BASP1 TWF1 PIP5KL1 SARS1 HAGH MYH14 MYH10 MAPK3 PARK7 CCT8 PSMA5 CRYBB2 PGM5 PRDX6 TKT FCSK HSPA5 PALM FKBP4 PPP5C SLC25A6 CRYAB COL1A2 EPB41 RAP2B DPYSL2 MDH1 BFSP1 PALM2AKAP2 CUL5 KRT16 PTCD1 GSR CDC42 TPT1 GPS1 XRCC5 FASN DYNC1I1 ME1 FHL1 ACTR1A CCT2 PALS2 TUBB3 ETF1 LRTM3 TOLLIP TUBA1C SPTBN1 HNRNPH1 DDAH1 HSP90AB1 CRYGS PFN1 LDHB CAV1 PRKAR1A AP2B1 PSMD12 ELOC TMEM201 CYB5R3 IMPA1 GRHPR ANKRD11 TAGLN2 LMNA VAMP2 HINT1 TTC38 CA4 PLAAT3 ANXA7 SORBS1 PGD APPL2 ENO3 CA2 NAXD AARSD1 COPS5 MVP BSG NUDT5 ATP8A2 RAB4A GLOD4 ATOX1 LTA4H MIF JUP UBE2O EEF1G PGLS DPP3 ADSL NAP1L4 ARF1 EIF4A2 SYPL1 CAP1 CLTCL1 WDR1 CRYBA4 NDUFA11 RAC1 MYO18A EPB41L2 RAB2A NSF PRKACA EIF3A

Column: iovs-66-12-28_s002.xlsx-results_table-Unnamed_4
Genes (194): RAB5B ANXA5 ALB PRDX6 PCMT1 TPI1 ADSL MVP CCT6A DPYSL2 CAP1 NUDT5 NPEPPS SPTB CRYGD PLEC ARVCF PGK1 FBXO17 IMPA1 NAGK ADH5 TBCB TUBB2B GPD1 GJA3 PCBD1 HSPA8 GDI2 YWHAG ALDH1A1 MTPN TUBA1C EEF2 LIM2 TDRD7 TKT GPX1 SPTAN1 BASP1 CYRIB GYG1 ATP6V1A WDR1 CDH2 CRYBA2 RAB6A CCT7 CCT8 CA2 GAPDH G6PD GDI1 NME2 PGM5 CLTC RUVBL2 EIF4A2 PYGB CRYBB1 CAV1 NACA HSPA4 IPO5 AKR1A1 CRYAA EIF4A1 CTNNA2 RUVBL1 CCT3 EEF1A1 CCT4 PRX NAXD ANK2 BFSP2 KPNB1 MGLL DSTN GALM TUBA3D GSTM2 YWHAZ CRYGS GPI DYNC1H1 VIM CRYGN RAN AKR1B1 SMCO3 BFSP1 ENO3 FLNC EPB41 UBA1 BHMT2 ACTN1 YWHAE YKT6 PRPS1L1 SPTBN2 CTNNB1 GJA8 FDPS ENO2 PGD LSAMP PGAM1 MIF PARK7 MDH1 ACTC1 CCT2 COTL1 PRDX1 CBR1 PSMB5 ARF1 AQP5 CRYGA CADM3 S100A4 PRKACA VCP BLVRA CRYBA1 TALDO1 EPB41L2 RAP2B PRKAR1A SORD TCP1 CAND1 ME1 CRYBB2 CRYGB CCT5 IDH1 PTPA ALDOA PRDX2 CFL2 FHL1 NAALAD2 HSPB1 ARL3 FN3KRP RHOA RAB11B NRCAM ENO1 SOD1 MIP CRYBA4 PPL PPIA GSTP1 NAP1L4 PFKL SLC2A1 CDC42 NDRG1 ACTG1 ALDOC HSP90AA1 CERK EIF3A RIDA TUBB SERPINB6 RAB2A FABP5 UCHL1 SPTBN1 AKR1B10 CRYGC EIF2S1 LGSN PPP2R1A LCTL DDAH1 GSS CRYBB3 MSN LDHA SERPINB1 AHCY CRYAB FLNA PKLR NAPA TP53I3 RAC1

Column: iovs-66-12-28_s002.xlsx-results_table-Unnamed_90
Genes (199): FHL1 CRYGD PFKL CA2 AQP5 EIF3A ACTN1 VCP EIF4A2 MVP IPO5 BFSP2 ME1 GSTP1 GSTM2 PRDX2 AKR1B1 SPTAN1 NAP1L4 ARVCF LGSN GPI NAXD ALDOA PARK7 PGM5 CRYBA1 SOD1 GDI2 ACTG1 ANK2 PTPA HSP90AA1 CFL2 GPD1 MIF RIDA ARL3 MSN PRKACA FLNA CCT7 GPX1 CRYBB2 WDR1 TUBB RAP2B CCT8 NACA TPI1 G6PD RAB2A RAB6A NPEPPS YWHAZ ANXA5 FBXO17 TP53I3 LSAMP PSMB5 TUBA3D PPIA EEF1A1 FABP5 HSPA4 COTL1 CDC42 CRYGA ADSL AKR1B10 TDRD7 LCTL DYNC1H1 TUBB2A PGK1 TBCB PRX ALDH1A1 EPB41L2 SORD ALB EEF2 ALDOC S100A4 SLC2A1 DDAH1 SPTBN2 RAB11B CRYGS MIP TUBA1C CLTC NME2 VIM CRYBB1 AHCY UBA1 PYGB GJA8 PRDX1 ENO3 CCT4 EPB41 ATP6V1A ADH5 CRYAA PRPS1L1 DSTN PLEC ANXA8 PRKAR1A IMPA1 PKLR CRYGN ENO2 BASP1 KPNB1 RAC1 ACTC1 HSPB1 RNH1 BHMT CAP1 CAV1 CYRIB GDI1 TALDO1 CERK ENO1 FLNC CTNNA2 NUDT5 FDPS CRYGC RAN CRYBA4 AKR1A1 SPTBN1 EIF2S1 FN3KRP PPL PGD YWHAG CRYAB IDH1 SPTB BFSP1 PRDX6 RUVBL2 CTNNB1 CRYBA2 NRCAM UCHL1 MDH1 LDHA PKM GJA3 MTPN PGAM1 SERPINB1 CBR3 PPP2R1A DPYSL2 NDRG1 LIM2 TKT BLVRA YKT6 RHOA PCBD1 TCP1 NAGK SERPINB6 GSS NAALAD2 MGLL GALM CRYGB CCT6A RAB5B GYG1 PCMT1 CCT3 CCT5 CRYBB3 ARF1 EIF4A1 PEBP1 YWHAE UBC CAND1 HSPA8 NAPA RUVBL1 SMCO3 CCT2 GAPDH CDH2 CADM3

Column: iovs-66-12-28_s002.xlsx-major_lens_condensed-Comparison_summaries_for_major_lens_proteins
Genes (24): CRYGD LIM2 CRYAA CRYGN CRYGB MIP CRYBA1 BFSP1 BHMT2 CRYBB1 GJA3 CRYGC AQP5 CRYBA2 GJA8 CRYBB2 BFSP2 VIM CRYBA4 CRYBB3 SLC2A1 CRYGS CRYAB CRYGA
